Paper: PMC8253160
Gene lists read by software from the paper's tables and supplementary files (Rummagene). Names were converted to human gene symbols, whatever the organism studied; row order is not kept.

Column: fcell-09-669254.nxml--Colon_adenocarcinoma_COAD; fcell-09-669254.nxml--Colon_Adenocarcinoma_COAD
Caption: Figure 1C; Spearman’s and/or Pearson’s correlation analysis were performed in Figures 2, 4, Tables 1**–3**  Correlations between PER1, PER3, and gene representatives of various functional cell subsets in COAD determined by TIMER2.0Gene markerPD-1(PDCD1)CTLA4LAG3TIM-3 (HAVCR2)FOXP3TGFβ (TGFB1)L1CAMPTGIRITGA4T-bet (TBX21)STAT1STAT4IFN-γ (IFNG)GATA3STAT6IL-6RSTAT3RORγt (RORC)IL-17ACD68CD11b (ITGAM)IL-4RCD33CD14S100A9
Genes (17): FOXP3, CTLA4, IL17A, CD68, STAT6, GATA3, LAG3, L1CAM, STAT4, PTGIR, STAT1, CD14, ITGA4, CD33, IL6R, STAT3, S100A9

Column: fcell-09-669254.nxml--Immune_markers
Genes (10): STAT1, CD68, STAT6, IL6R, LAG3, STAT3, PTGIR, FOXP3, L1CAM, GATA3
